Paper: PMC11452719 (part 1 of 4)
Source: Rummagene, which extracts columns of genes from supplementary tables. Genes are given as human symbols even where the study used another organism, and not in the table's order.

Column: 41467_2024_52943_MOESM8_ESM.xls-temp_traj_ov_pairs_tsv-gene
Genes (1331): AAK1, ABCB6, ABCC10, ABHD2, ABHD3, ABHD4, ABHD6, ABR, ABT1, ACACA, ACADVL, ACLY, ACO2, ACOT7, ACTB, ACTN1, ACTN4, ACVR1B, ADAM15, ADAM19, ADAM9, ADAMTS1, ADAMTS9, ADAMTSL1, ADAMTSL3, ADAP1, ADCY9, ADD1, ADGRL2, ADK, ADNP, ADTRP, AEBP2, AFAP1L1, AFF4, AFMID, AGFG1, AGFG2, AGL, AGPAT5, AHCYL1, AHNAK, AIF1L, AKAP11, ALDH1B1, ALDH4A1, ALKBH5, ALOXE3, ALS2, ANKHD1, ANKRD6, ANKS1A, ANLN, ANO6, ANP32B, ANP32E, ANXA11, AP1M1, AP1S1, AP2A1, AP2M1, AP3D1, APLP2, APMAP, APPL1, APRT, ARAF, ARAP2, ARFGEF3, ARHGAP24, ARHGAP26, ARHGAP32, ARHGAP42, ARHGAP8, ARHGEF12, ARID1A, ARID3A, ARID4A, ARID4B, ARK2N, ARL13B, ARL8B, ASAP1, ASAP2, ATAD2, ATG101, ATG13, ATG14, ATG16L1, ATOSA, ATOSB, ATP11A, ATP5F1B, ATP5MC1, ATP5MF, ATP5MG, ATP6V0B, ATP6V1A, ATP6V1C2, ATP8A1, ATP8B2, AXIN2, B3GNT5, B4GALNT3, B4GALT4, BACH1, BAG6, BAZ1A, BAZ2A, BCKDK, BCL9L, BEX3, BICC1, BIN1, BLCAP, BLOC1S3, BLTP1, BMPR1A, BNIP2, BNIP3L, BPNT2, BRAP, BRD2, BRD3, BRWD1, BTLA, BTN2A1, C12orf60, C1GALT1, C1orf52, C21orf91, C2orf69, CA12, CA2, CAB39, CACNA1H, CACNA2D1, CACUL1, CALD1, CALM2, CALN1, CAMK2A, CAMK2D, CAMSAP1, CAMSAP2, CAND1, CANX, CAPN1, CAPN2, CAPRIN2, CAPZA1, CASK, CASP2, CAV1, CBLB, CBLN1, CBR1, CBX2, CBX5, CC2D1B, CCDC15, CCDC167, CCDC25, CCDC82, CCDC88A, CCND2, CCND3, CCNE2, CCNG1, CCNJ, CCNT2, CCNY, CCR7, CCSAP, CD276, CD36, CD47, CD55, CD83, CDC25B, CDC42SE1, CDCA7L, CDH1, CDH11, CDH3, CDK12, CDK16, CDK6, CDKN2AIP, CDO1, CDR2L, CDX2, CEBPA, CEBPD, CELF2, CEP85L, CEP97, CERS4, CFAP58, CFAP97, CGREF1, CHAF1A, CHCHD3, CHD4, CHMP4C, CHUK, CIC, CITED2, CLCN4, CLDN4, CLEC10A, CLIP4, CLK4, CLOCK, CLTC, CMTM4, CMTM7, CNDP2, CNEP1R1, CNN3, CNOT1, CNOT6L, CNRIP1, CNTN4, CNTNAP2, COBL, COCH, COG5, COL21A1, COL4A1, COL4A2, COPA, CORO2A, COTL1, CPEB1, CPEB2, CPEB4, CPS1, CR2, CREB5, CREBZF, CRIPT, CRIPTO, CRKL, CRYBG1, CSK, CSTB, CTH, CTSC, CUL2, CUX1, CXCR5, CXXC1, CYB561D2, CYFIP1, CYLD, CYRIA, CYTH1, DAAM1, DAB2, DAG1, DARS1, DAZAP2, DBN1, DBR1, DCAF4L1, DCAF5, DCDC2, DCLK2, DCLRE1B, DCP1A, DCP2, DDA1, DDIAS, DDIT4, DDT, DDX3X, DDX4, DDX5, DEDD2, DGKE, DHCR24, DHTKD1, DIP2B, DIP2C, DIRAS3, DLG5, DLGAP4, DLX3, DLX5, DNAAF9, DNAJB9, DNAJC13, DNAL1, DNM3, DNMT3B, DOLPP1, DOT1L, DPP3, DPPA3, DPYSL3, DSC2, DSEL, DSG2, DSP, DUSP10, DUSP18, DUSP19, DUSP6, DVL3, DZIP1, E2F8, EAF1, EBF1, EBF2, ECE1, ECHDC2, EDNRB, EEF1AKMT2, EEF1G, EGLN3, EHD4, EIF1AD, EIF2AK1, EIF2B5, EIF4EBP1, EIF4EBP2, EIF5, EIF5A2, ELF3, ELK3, ELOVL1, ELOVL4, ELOVL5, EMC1, ENC1, ENTREP1, EPAS1, EPCAM, EPHB1, EPHB4, EPM2AIP1, EPN2, ERBB4, ERG28, ERO1B, ERVH48-1, ERVW-1, ESCO2, ESRRG, ESS2, ETV5, EXOC7, EXPH5, EXTL3, EZHIP, EZR, F3, FADS1, FAHD1, FAM107B, FAM117B, FAM120A, FAM13A, FAM174B, FAM193B, FASN, FBLN1, FBLN5, FBXO31, FBXO33, FBXW7, FDX1, FEZ2, FGF14, FGFR4, FHDC1, FIGN, FLNA, FLNB, FLOT2, FMN1, FNBP1, FNDC3A, FNDC3B, FOLR1, FOXN2, FOXN3, FRG2C, FRMD3, FRMD6, FRS2, FRZB, FSCN1, FST, FSTL1, FUCA2, FUT8, FYB1, FZD5, G3BP1, G6PC3, GAB1, GADD45G, GALE, GALNT10, GALNT2, GALNT7, GAPVD1, GATA2, GATA3, GCLM, GCNT1, GCNT2, GDAP1, GEMIN5, GFPT1, GFRA2, GGACT, GGCT, GHITM, GIT2, GJA1, GJC1, GLDC, GLRX5, GLUL, GMFB, GNA12, GNA14, GNAI1, GNAS, GNG12, GNG2, GNPDA1, GNPDA2, GNS, GOLGA3, GOLIM4, GPI, GPLD1, GPR108, GRAMD1B, GRAMD2A, GRAMD2B, GRB10, GREM2, GRHL1, GRK3, GSK3B, GSKIP, GSR, GSTM3, GTSF1, H3-3B, HADHA, HAND1, HAPLN1, HAPSTR1, HARS2, HBEGF, HBP1, HDAC5, HDAC9, HDDC2, HDGF, HDLBP, HERC3, HEY1, HIC2, HIF1A, HIPK2, HIPK3, HMGA1, HMGCR, HMGN3, HMOX1, HNRNPU, HOOK2, HOXA7, HPGD, HPS5, HS3ST3B1, HSD17B11, HSP90AA1, HSPA1B, HSPA5, HSPE1, HTATIP2, HUNK, HUWE1, HYCC2, IARS1, IBTK, ID3, ID4, IDH1, IDH3A, IGDCC3, IGF1, IGF1R, IGF2, IGF2BP2, IGFBP3, IL6, IL6ST, IMPA2, INA, INF2, ING2, INPP5F, INTS6, IPO8, IQUB, IRF2BP2, IRF4, ISM2, ITGA4, ITGB5, ITM2B, ITPR1, ITPR3, ITPRID2, JADE1, JAZF1, JCAD, JPT2, KALRN, KANK1, KANSL2, KATNAL1, KATNBL1, KBTBD4, KBTBD6, KBTBD8, KCMF1, KCNC4, KCNJ13, KCNK9, KCTD15, KDM1B, KDM3A, KDM4E, KDM5A, KDM7A, KHDRBS1, KHDRBS3, KIAA0319L, KIAA1191, KIAA1217, KIAA1549L, KIDINS220, KIF13B, KIF1C, KIF20A, KIF21A, KIF23, KIF26B, KIF5B, KLF11, KLF12, KLF6, KLHL11, KLHL15, KLHL24, KLHL32, KLK10, KMT2C, KPNA2, KPNB1, KREMEN1, KRT23, KSR2, LACC1, LAD1, LAMA5, LAMC1, LAMP2, LARP1, LATS1, LCP1, LDLR, LEF1, LEFTY2, LGALS3, LGR4, LIMA1, LIMK2, LIN28B, LIPG, LMNA, LMNB2, LMO7, LNPEP, LPIN1, LRAT, LRIG1, LRP1, LRP2, LRP6, LRPAP1, LRRC58, LRRC8B, LRRC8D, LRRFIP1, LRRTM4, LUZP1, LYN, LYPD3, LYSMD1, LZTS1, MACC1, MACIR, MACROH2A1, MAF1, MAGEA3, MAGEA6, MAGI3, MAN1A2, MAP1B, MAP2K4, MAP3K2, MAP4, MAP4K4, MAP7D2, MAPK8, MAPK9, MAPKAPK3, MARCKS, MARK2, MAST3, MAST4, MASTL, MAZ, MBIP, MBNL3, MBOAT7, MCCC2, MCFD2, MCMBP, MCRIP1, MCTP1, MDFI, MDH1, MDH2, MDK, MECR, MED12L, MED13, MED19, MED24, MED26, MEIS2, MFAP1, MFAP3L, MFSD12, MFSD8, MGAT1, MGAT4A, MGAT5, MGLL, MGRN1, MGST1, MICAL2, MICU1, MIEF1, MIXL1, MKRN1, MLEC, MLF1, MLLT1, MMAB, MOAP1, MOB3B, MOCS1, MORF4L2, MPP1, MPST, MRPL4, MRPL49, MRPS18A, MRPS27, MSI2, MSL2, MTAP, MTFP1, MTHFD1, MTHFD2, MTMR3, MTMR6, MTUS1, MXD1, MYCBP2, MYCN, MYD88, MYH10, MYL12A, MYL6, MYLK3, MYO9B, NABP1, NADK, NANOS1, NAV1, NAV3, NCK2, NCOA2, NCOA4, NDE1, NDUFA10, NDUFA9, NDUFS1, NECTIN1, NEFM, NEK1, NENF, NEO1, NFE2L1, NFE2L2, NFE2L3, NFYA, NGDN, NID1, NIP7, NIPAL3, NIT2, NKIRAS1, NKX3-1, NME1-NME2, NMI, NMNAT1, NMT2, NOCT, NOD1, NOS1AP, NPEPPS, NPLOC4, NR2E1, NR2F2, NR2F6, NR6A1, NRF1, NRG4, NRP1, NRSN2, NSD3, NSG1, NSL1, NT5DC3, NTRK3, NUCKS1, NUDT3, NUP188, NXF1, OCLN, OCRL, ODF2, ODR4, OLR1, OOSP2, OPN3, OSBPL10, OSER1, OTUD3, OTULINL, OTX1, OTX2, OVOL1, PABPC1, PACSIN2, PACSIN3, PAFAH1B2, PAG1, PAIP2B, PAK4, PALLD, PAN3, PAPSS1, PAWR, PAXBP1, PBRM1, PCBP1, PCDH11X, PCDH15, PCDH9, PCGF3, PCLO, PDE3A, PDIA6, PDK3, PDP1, PDRG1, PDXK, PEA15, PEAK1, PEBP1, PEDS1-UBE2V1, PEG10, PELO, PERP, PFKFB3, PFN2, PGCKA1, PGF, PGK1, PGP, PGPEP1, PGRMC1, PHACTR2, PHAX, PHF13, PHF8, PHGDH, PHIP, PHKA1, PHKG2, PHTF2, PIAS1, PID1, PIGA, PIK3C2A, PIK3R4, PITPNC1, PITPNM2, PKNOX1, PKP2, PLAA, PLAG1, PLAGL2, PLCL1, PLD1, PLEKHA1, PLEKHA6, PLEKHA8, PLEKHG1, PLEKHO2, PLOD1, PLOD2, PLOD3, PLPP3, PLPP5, PLTP, PLXDC2, PLXNA2, PLXNA4, PLXND1, PNRC1, POLE3, POLH, POLR2M, PPARG, PPP1CA, PPP1CB, PPP1R14C, PPP1R3B, PPP2R1A, PPP2R5E, PPP4R4, PPP6R1, PRAMEF1, PRCP, PRDM10, PRDM11, PRDM4, PRDX3, PRDX6, PRELID2, PRKAA1, PROM1, PRPF38B, PRR15, PRSS12, PRTG, PRXL2A, PSAT1, PSD3, PSMC2, PSMD1, PSMD11, PSMD14, PSMD7, PSME4, PTBP3, PTEN, PTK7, PTPN3, PTPRF, PTPRK, PTPRU, PURA, PUSL1, PXK, PXYLP1, PYGL, RAB11FIP1, RAB11FIP4, RAB18, RAB20, RAB31, RAB36, RAB3B, RAB5A, RAB8A, RAB8B, RABEP1, RABEPK, RABL6, RAC1, RACGAP1, RAD21, RAD23B, RALGAPA2, RAPGEF1, RAPGEF2, RAPH1, RASAL2, RASGRP2, RB1CC1, RBBP6, RBBP7, RBFOX2, RBM10, RBM44, RBM47, RBM8A, RBPMS, RCN1, RCN2, RDH11, RDX, REEP1, RFLNB, RFXANK, RGL2, RGS16, RHOBTB1, RHOBTB3, RHOC, RHOT2, RIDA, RIMKLA, RLF, RLIM, RNF11, RNF19B, RNF20, RNF38, RNF4, RPL27A, RPN2, RPUSD1, RRN3, RSBN1, RSF1, RSPO3, RTL8C, RTN4IP1, RUNX1T1, RXRA, S100A14, S1PR2, SACK1F, SACK1G, SAMD12, SAMD4A, SAMD8, SAPCD2, SASS6, SATB2, SBSPON, SC5D, SCD, SDC1, SDC4, SDE2, SDF2L1, SEC11A, SEC14L1, SEC16A, SEC23A, SEC24A, SEC63, SEL1L, SEMA6A, SEMA6D, SENP5, SERINC1, SERPINB9, SERTAD2, SERTAD3, SET, SETD3, SF3B3, SGPL1, SH3BGRL2, SH3BP5, SH3D19, SHISA5, SHOC2, SHQ1, SKA2, SKOR1, SKP2, SLC11A2, SLC12A2, SLC12A5, SLC12A8, SLC16A6, SLC19A2, SLC20A2, SLC23A2, SLC25A1, SLC25A13, SLC25A22, SLC25A46, SLC25A5, SLC29A2, SLC2A1, SLC30A4, SLC31A1, SLC34A2, SLC35B4, SLC35F2, SLC38A1, SLC38A2, SLC38A9, SLC39A1, SLC40A1, SLC41A3, SLC44A1, SLC49A4, SLC4A2, SLC4A7, SLC5A6, SLC6A19, SLC6A6, SLC7A11, SLC7A2, SLC7A6, SLC7A8, SLC8A1, SLCO2A1, SLCO3A1, SLK, SLU7, SMAGP, SMAP1, SMARCA4, SMARCC1, SMC1A, SMPD3, SMTN, SMURF1, SMURF2, SNAI1, SNAPC1, SND1, SNIP1, SNX17, SNX2, SNX27, SNX33, SOCS3, SOCS4, SOCS6, SOD2, SORT1, SOWAHC, SOX11, SOX15, SOX4, SPARC, SPATA13, SPATA2, SPATS2L, SPEN, SPIN4, SPINT1, SPNS1, SPTB, SPTSSA, SPTY2D1, SQSTM1, SRC, SREBF1, SRF, SRSF8, SRXN1, ST8SIA4, STARD4, STARD7, STC2, STIL, STK10, STK26, STK3, STON2, STRBP, STRN4, STX11, STX12, STX2, STX6, STXBP1, SUSD6, SUZ12, SV2B, SYNCRIP, SYNJ2BP, SYNM, TANC2, TANGO2, TAOK3, TAS1R1, TBC1D5, TBPL1, TBX3, TCAF1, TCF12, TCF20, TCF7L2, TCHH, TCL1A, TDRP, TEAD1, TEAD3, TECPR2, TENM3, TENT4A, TENT5A, TENT5C, TERF2IP, TESK1, TESK2, TET1, TET2, TEX2, TFAP2A, TFAP2C, TFCP2L1, TFPI, TFRC, TGFBR1, TGFBR2, TGFBRAP1, THBS2, THRB, THSD7A, TIAM1, TIMCC, TIMM10B, TIMP4, TIPARP, TJP2, TKT, TLE1, TLE3, TLE4, TLN1, TM7SF3, TM9SF2, TMCC1, TMED2, TMED4, TMED9, TMEM109, TMEM135, TMEM147, TMEM154, TMEM163, TMEM209, TMEM248, TMEM259, TMEM43, TMEM62, TMTC3, TNFAIP3, TNFAIP8, TNFRSF1A, TNIK, TOM1, TOM1L1, TOPORS, TOR1AIP2, TOR1B, TOX4, TP53, TPCN2, TPD52L1, TPM1, TPM4, TPP1, TRABD, TRAM2, TRIB3, TRIM2, TRIM24, TRIM33, TRIM36, TRIM38, TRIO, TRIP12, TRMT112, TRPA1, TRRAP, TSLIG3B, TSPAN12, TSPAN4, TSPYL1, TTC38, TTC39C, TUBA4A, TUBB, TUBB3, TUBB6, TUSC3, TWSG1, TXLNA, TXNDC5, TXNL4B, TXNRD1, UBAP1, UBE2A, UBE2B, UBE2C, UBE2G1, UBE2G2, UBE2J1, UBE2Q2, UBL4A, UBR4, UBR7, UBXN1, UBXN7, UFC1, UGCG, UGP2, UHMK1, UNC13B, UNC5C, UNKL, UQCC4, UQCR10, USP13, USP22, USP34, USP7, USP9X, UTRN, VAT1, VCL, VCP, VDAC3, VEGFA, VLDLR, VPS13B, VPS25, VPS53, VSNL1, VTI1B, VWA1, WASF2, WASL, WDFY1, WDFY2, WDFY3, WDR1, WDR20, WEE1, WFDC2, WFS1, WIPF2, WNK3, WWC2, XBP1, XRN1, XYLT1, YARS1, YPEL1, YPEL2, YPEL5, YTHDF3, YWHAH, YWHAZ, ZBED1, ZBTB10, ZBTB11, ZBTB21, ZBTB24, ZBTB39, ZCCHC14, ZCCHC2, ZDHHC20, ZFAT, ZFHX3, ZFP28, ZFP3, ZFP36L1, ZFP36L2, ZFPM2, ZFYVE1, ZIK1, ZMIZ1, ZNF136, ZNF140, ZNF143, ZNF182, ZNF211, ZNF224, ZNF230, ZNF266, ZNF277, ZNF331, ZNF436, ZNF451, ZNF473, ZNF490, ZNF530, ZNF555, ZNF584, ZNF597, ZNF618, ZNF652, ZNF654, ZNF701, ZNF716, ZNF736, ZNF823, ZNF830, ZNFX1, ZSCAN5B

Column: 41467_2024_52943_MOESM9_ESM.xlsx-DE_MG_cor_tsv-Unnamed_3; 41467_2024_52943_MOESM13_ESM.xls-fig6e_6f-gene
Genes (887): A4GALT, AAK1, AARS2, ABCA1, ABCB8, ABCF2, ABCG2, ABHD12B, ABHD4, ACE, ACE2, ACKR2, ACLY, ACOT11, ACTB, ACTN1, ACTN4, ADAM9, ADGRL2, ADI1, ADK, ADORA2B, AFG3L2, AGGF1, AGL, AGPAT5, AHNAK, AIF1L, AJUBA, AK4, AKAP1, AKAP12, ALAD, ALAS1, ALDH3A2, ALPL, AMOTL1, AMOTL2, AMT, ANKRD55, ANKRD6, ANLN, ANO6, ANP32B, ANXA1, ANXA11, ANXA2, AP1M2, APLP2, APOA2, ARF3, ARFGAP3, ARFGEF1, ARHGAP1, ARHGAP18, ARHGAP42, ARID3A, ARL8B, ARRB1, ASAH1, ASH2L, ASNS, ASRGL1, ASS1, ATF7IP2, ATG3, ATG9B, ATL3, ATP11C, ATP12A, ATP1B1, ATP2B1, ATP5MC2, ATP6AP2, ATP6V0D2, ATP6V1A, ATP8B1, ATP8B2, AURKA, B3GNT2, B3GNT7, B4GALT1, B4GALT4, BAIAP2, BAIAP2L1, BAK1, BAMBI, BARD1, BASP1, BCL11A, BCL3, BCOR, BEX3, BHMT, BICD1, BIRC6, BMP2, BMP6, BPNT2, BRD3, BRMS1L, BRWD3, BTG1, BUB1B, C6orf132, CA12, CACHD1, CACNA2D2, CADM1, CALB1, CALD1, CALM2, CALM3, CAMK2G, CAPN5, CAPNS1, CARHSP1, CASP6, CASP8, CAST, CBFA2T2, CBLB, CCDC80, CCKBR, CCNB1, CCNDBP1, CCNE2, CCPG1, CCR7, CD200, CD24, CD276, CD47, CD53, CD81, CD9, CDC42EP4, CDC42SE1, CDC42SE2, CDCA7L, CDH1, CDH11, CDH2, CDH3, CDHR1, CDK16, CDK6, CDX2, CEACAM1, CEACAM6, CEBPA, CEBPZ, CENPA, CEP164, CEP85L, CFLAR, CGNL1, CHCHD3, CHD7, CHP1, CHST12, CHST2, CLDN3, CLDN4, CLIC4, CLK1, CNDP2, CNIH3, CNIH4, COBLL1, COCH, COG3, COL27A1, COL4A1, CREBL2, CRIPTO, CRYBG2, CSF2RA, CSTF2, CTNNB1, CTSB, CTSC, CTSV, CTTN, CXCL12, CYB561D2, CYB5R1, CYP19A1, CYP1B1, CYP2S1, CYP51A1, DAB2, DAG1, DBN1, DCPH1, DDHD1, DDIT4, DEPP1, DEPTOR, DLC1, DLG3, DLG5, DLGAP4, DLX3, DLX5, DNAJC15, DNAJC3, DNAJC6, DND1, DOCK9, DOT1L, DPYSL2, DSC2, DSG2, DST, DTX4, DUSP16, DUSP6, EAF1, EEIG2, EFHD1, EFNA1, EFR3B, EGFLAM, EGLN3, EHD4, EIF2B2, EIF4EBP2, EIF5, ELOB, ELOVL1, ELOVL6, EMP2, ENO2, ENPEP, ENPP1, ENTPD6, EPB41L2, EPB41L3, EPCAM, EPHA4, EPHB4, EPPK1, ERRFI1, ERVW-1, ETHE1, ETNK2, ETV1, ETV5, EXT1, EZR, F2RL1, FABP3, FADS1, FAF1, FAM124A, FAM193B, FAM234A, FAM76A, FANCA, FASN, FBXL20, FDFT1, FERMT2, FGF4, FGFR1, FGFR2, FHL2, FIGN, FILIP1, FKBP4, FLNB, FLOT1, FN1, FOLR1, FOXH1, FRAT2, FRMD4A, FRMD4B, FUCA1, FUCA2, FUNDC1, FUT8, FYB1, FZD5, G3BP2, G6PC3, GAB2, GABARAPL1, GADD45GIP1, GALNT10, GAN, GART, GAS7, GATA2, GATA3, GATA4, GCH1, GIGYF1, GINS2, GINS3, GJC1, GLDC, GLIPR2, GLUD1, GLUL, GMFB, GNA12, GNA13, GNPDA1, GPCPD1, GPR176, GPRC5A, GPRC5B, GPRC5C, GPT2, GRAMD1A, GRAMD2A, GREB1L, GREM2, GRHL1, GRHL2, GRHL3, GRN, GSE1, GSKIP, GTF3C1, H2AZ1, H3-3B, HACD3, HAND1, HAPLN1, HAS2, HAT1, HDGF, HDHD5, HENMT1, HERPUD1, HIC2, HIP1, HK1, HLA-F, HLTF, HMGB3, HMGCS1, HMOX1, HNF1B, HNF4A, HNRNPH2, HSP90AB1, HSP90B1, HTATIP2, HTT, HYOU1, ID1, ID3, IDH1, IDI1, IER2, IFI16, IGF1, IGSF1, IL6R, IL6ST, ILRUN, INA, INSR, INTS8, IQGAP2, IQGAP3, ITGA5, ITGA6, ITGAM, ITM2C, IVNS1ABP, JADE2, JARID2, JDP2, JMY, JUP, KAT14, KAT6B, KAZN, KDM7A, KHDC1L, KHDRBS3, KIAA1671, KIF1C, KIF5A, KIT, KLF4, KLF6, KLHL18, KMT2C, KNSTRN, KRTCAP3, KTI12, LAD1, LAMA4, LAMP2, LAMTOR4, LAPTM4B, LARGE2, LARP1, LASP1, LBH, LDAF1, LDLR, LDLRAP1, LEFTY1, LEFTY2, LGMN, LIMA1, LIMCH1, LIMK2, LPAR2, LPCAT4, LPIN1, LPP, LRATD2, LRP2, LRP4, LRRC58, LRRFIP1, LYN, LYPD3, LZTS1, MACF1, MAEL, MAGED1, MAN1C1, MAP1B, MAPK1, MAPKAP1, MARCHF8, MAST2, MCAM, MCCC2, MCFD2, MCL1, MDK, MED12L, MERTK, MEST, MGST1, MGST2, MKRN1, MLEC, MLXIP, MMAB, MMP2, MOB3B, MORF4L2, MPP1, MPZL1, MRPL48, MRPS2, MRPS26, MRPS27, MRS2, MSH2, MSH6, MSMO1, MSN, MSTO1, MT1G, MT1H, MT1X, MT2A, MTA3, MTAP, MTCL1, MTMR14, MTOR, MUC15, MXD1, MYC, MYCN, MYCT1, MYH10, MYH9, MYO18A, MYO6, MYO9A, MYOF, N4BP2, NAALAD2, NABP1, NADK, NANOG, NAV1, NBR1, NCOA1, NCOA4, NDFIP2, NDUFAB1, NECTIN2, NEFH, NEFL, NET1, NF2, NFKBIA, NHERF1, NID2, NLRP7, NME1-NME2, NMT1, NMT2, NNT, NPEPPS, NR1H2, NR2F2, NR6A1, NRBP1, NRIP3, NSL1, NSMAF, NT5DC3, NUAK2, ODAM, ODC1, OLFML1, OLR1, OOEP, ORAI1, OSBPL9, OTX2, P4HA1, PABPC4, PALLD, PAPOLA, PARD3, PARP1, PAXIP1, PBX3, PCLAF, PCMTD2, PCSK5, PCYT2, PDCL, PDGFA, PDGFRA, PDIA3, PDLIM7, PDPN, PDXK, PEG10, PELI1, PELO, PERP, PFKFB3, PFKP, PGM2L1, PHACTR1, PHKA2, PHLDA1, PIM2, PIMREG, PITX2, PKIB, PKP2, PLA2G4F, PLAC8, PLCD1, PLEC, PLEKHA5, PLEKHA6, PLIN2, PLIN3, PLLP, PLOD2, PLPP1, PLS3, PLSCR1, PLXNA1, PLXNB1, PLXND1, PMAIP1, PMP22, PNMA1, PNPT1, PNRC1, PODXL, POLE3, POU5F1, PPARG, PPARGC1B, PPME1, PPP1R12B, PPP1R3B, PPT1, PRAMEF19, PRC1, PRCP, PRDX3, PRICKLE1, PRKAB2, PROSER1, PRPF19, PRPF8, PRPS1, PRPS2, PRPSAP1, PRR13, PRR9, PRRC2B, PRSS23, PRSS8, PRUNE2, PRXL2A, PSAT1, PSMC2, PSMD11, PSMD14, PSME4, PSRC1, PTP4A1, PTPN12, PTPN14, PTPRG, PTS, PVR, PWWP2B, PXDN, QPRT, RAB11FIP1, RAB11FIP4, RAB15, RAB20, RAB31, RAB3B, RAB3D, RAB8A, RABAC1, RAD51, RAD54L2, RALBP1, RANBP2, RASD1, RASGEF1A, RASSF8, RBBP7, RBM47, RBM8A, RBPMS2, RCBTB1, RCN1, RDH11, REC8, REEP1, RESF1, REST, RFK, RGCC, RGL2, RGS10, RGS13, RGS2, RGS9, RHOBTB1, RHOU, RND2, RNF125, RNF24, RNF44, ROBO1, RP2, RPN2, RPUSD3, RRAD, RRM2, RSF1, RSPO3, RSPRY1, RTN4, RUNX1T1, S100A10, S100P, S1PR2, SAMHD1, SASH1, SAT1, SAV1, SC5D, SCAMP1, SCD, SCRN1, SDC1, SDCBP, SEC23A, SEC63, SELENOT, SELENOW, SEMA4C, SEMA6D, SENP2, SEPHS2, SEPTIN11, SEPTIN6, SERINC5, SERPINB9, SERPINE2, SERPINH1, SESN1, SESN3, SETD2, SETD3, SFRP1, SGPL1, SGPP1, SH2B3, SH2D4A, SH3BGRL2, SH3BP5, SH3GL3, SH3KBP1, SH3PXD2A, SHPK, SIAH1, SIN3A, SIPA1L2, SIRAL2, SKIL, SKP2, SLC11A2, SLC12A3, SLC16A1, SLC16A2, SLC16A9, SLC19A2, SLC1A3, SLC1A5, SLC23A2, SLC25A11, SLC25A12, SLC25A16, SLC25A29, SLC25A37, SLC25A44, SLC28A3, SLC2A1, SLC2A3, SLC31A1, SLC34A2, SLC35A5, SLC35E4, SLC35F6, SLC37A3, SLC38A1, SLC39A10, SLC40A1, SLC44A1, SLC4A8, SLC5A6, SLC66A2, SLC6A6, SLC6A8, SLC7A11, SLC7A2, SLC7A5, SLC7A8, SMAD5, SMAD7, SMAGP, SMPDL3A, SNX2, SOAT1, SOCS4, SOX17, SOX2, SOX4, SP6, SPARC, SPATS2L, SPIN4, SPP1, SPPL2A, SPRY2, SPRY4, SPTAN1, SPTLC2, SPTSSA, SRGAP1, SRPK2, SRSF6, SRXN1, ST3GAL1, ST6GAL1, STAG3, STAT3, STMN1, STOM, STS, SUSD2, TACC1, TBC1D14, TBC1D16, TBC1D23, TBCD, TBL1X, TCEA1, TCF7L1, TCF7L2, TDRP, TEAD1, TEAD3, TENM3, TENT5B, TET1, TET2, TFAP2A, TFAP2C, TFRC, TGFBR3, TGIF1, TGM2, THY1, TIMCC, TIMM17B, TIMM50, TLE1, TMC7, TMEM123, TMEM52B, TMEM97, TMPRSS13, TMTC3, TMX4, TNFRSF1A, TNRC6C, TOMM34, TOR1AIP2, TPM2, TPM4, TPST2, TRIM2, TRIM26, TRIM60, TRIM71, TRIM8, TSPAN18, TTC39B, TUBB2B, TUBB4A, UACA, UBAP2, UBASH3B, UBE2J1, UBTD1, UCP2, UGP2, UHMK1, UNC5B, USP28, VAMP8, VASH2, VAV2, VCAN, VCL, VPS28, VSIG10, VWA5A, WASL, WDHD1, WDR1, WDR11, WLS, WNT3, WWC1, YAP1, YIF1B, YIPF4, YPEL2, ZC3HAV1, ZDHHC9, ZFAND5, ZFHX3, ZFP36L2, ZFYVE1, ZMYND8, ZNF114, ZNF335, ZNF385A, ZNF410, ZNF750, ZYG11A, ZYX

Column: 41467_2024_52943_MOESM9_ESM.xlsx-DE_MG_only_SigN_gene_tsv-Summary_of_negatively_correlated_developmentally_associated_genes_targeted_by_differentially_expressed_miRNA
Genes (269): AAK1, ABCA1, ABCG2, ABHD12B, ACKR2, ACOT11, ADORA2B, AGGF1, AIF1L, AK4, AKAP12, ANXA11, ARFGEF1, ARHGAP1, ARHGAP18, ARL8B, ASH2L, ATL3, ATP11C, B3GNT7, B4GALT4, BAK1, BARD1, BASP1, BCL11A, BCL3, BCOR, BRWD3, BTG1, CACHD1, CACNA2D2, CADM1, CALM3, CASP6, CASP8, CBFA2T2, CDH11, CDH2, CEBPZ, CEP85L, CHD7, CHST2, CLDN4, CLIC4, COBLL1, COL27A1, CSTF2, CTSC, CXCL12, DBN1, DCPH1, DLC1, DND1, DPYSL2, DSG2, DUSP16, EEIG2, EGFLAM, EIF2B2, EIF4EBP2, EPB41L3, EPHA4, EXT1, FAM124A, FAM193B, FANCA, FDFT1, FGFR2, FIGN, FILIP1, FKBP4, FRAT2, FRMD4A, FUNDC1, G3BP2, GAN, GART, GATA2, GATA3, GIGYF1, GJC1, GLUD1, GMFB, GNA13, GRHL2, GRHL3, GSE1, HAS2, HAT1, HIC2, HMGB3, HNF1B, HTT, HYOU1, ID3, IDH1, IL6R, IL6ST, INSR, ITM2C, JADE2, JMY, KAZN, KDM7A, KIAA1671, KIF5A, KLF4, KLF6, KMT2C, LAMP2, LAPTM4B, LBH, LDLR, LPCAT4, LPIN1, LPP, LRATD2, LRP2, LYN, LYPD3, MACF1, MAEL, MAPK1, MED12L, MEST, MKRN1, MMAB, MOB3B, MPP1, MRS2, MSN, MT1G, MT1H, MT2A, MTA3, MYH9, MYO6, MYO9A, N4BP2, NCOA1, NECTIN2, NEFL, NMT1, NPEPPS, NR2F2, NT5DC3, NUAK2, OLR1, OTX2, PAPOLA, PCMTD2, PDGFRA, PDXK, PEG10, PELI1, PGM2L1, PHLDA1, PKP2, PLA2G4F, PLEKHA5, PLIN3, PLXNA1, PLXND1, PMAIP1, PNMA1, PNRC1, PPARGC1B, PRC1, PRCP, PRDX3, PRR13, PRRC2B, PSME4, PSRC1, PTP4A1, PTPRG, PVR, RAB11FIP4, RAB31, RAB3D, RAD54L2, RASSF8, RBPMS2, RCBTB1, REEP1, RESF1, REST, RGCC, RHOU, RNF24, ROBO1, RPN2, RPUSD3, RRAD, RSF1, RSPO3, RTN4, RUNX1T1, SCAMP1, SEC23A, SEPTIN11, SERINC5, SERPINE2, SERPINH1, SESN1, SESN3, SETD2, SFRP1, SH3BP5, SH3KBP1, SH3PXD2A, SHPK, SIAH1, SIN3A, SIPA1L2, SKIL, SKP2, SLC16A2, SLC23A2, SLC25A12, SLC25A16, SLC25A44, SLC2A1, SLC2A3, SLC35A5, SLC38A1, SLC39A10, SLC44A1, SLC4A8, SLC6A6, SMAD7, SMAGP, SOCS4, SOX17, SPPL2A, SPRY2, SPRY4, SPTSSA, SRGAP1, SRPK2, STMN1, SUSD2, TBC1D16, TCEA1, TDRP, TEAD1, TET2, TMPRSS13, TMX4, TNRC6C, TPM4, TRIM2, TRIM71, TTC39B, TUBB2B, UACA, UBAP2, UBASH3B, UHMK1, VAV2, VCAN, VSIG10, WDR1, WDR11, WLS, YIPF4, YPEL2, ZFHX3, ZFP36L2

Column: 41467_2024_52943_MOESM10_ESM.xls-mouse_DEG_targets-Human_name
Genes (58): ACTR3, ARF1, ARLN, ASF1A, ATP1B1, BRD4, C1QBP, CBX5, CCNE2, CD2AP, CDC42, CDK1, DDIT3, EIF4A1, EIF4G2, G3BP1, G3BP2, GAPVD1, GFPT1, GLUL, HECTD1, HIPK1, HMGXB4, HNRNPA1, HSP90AB1, IGF2R, IPO8, ITM2C, KALRN, KDM5B, KLF4, KPNA6, MIER3, NABP1, OSTF1, PDLIM5, PIKFYVE, RABGGTB, RIC1, RMI1, RNF2, RNF34, RPL37, RRM2, SETX, SLC7A1, SP1, SRRM1, SRSF2, STAT3, TDRP, TET2, TMEM39A, TRA2A, TSC22D1, UBAP2L, UBE2C, ZMAT3
